Gene lists read by software from the paper's tables and supplementary files (Rummagene). Names were converted to human gene symbols, whatever the organism studied; row order is not kept.

Genes (75): ACSL1, ADGRE1, APOBEC3A, ARL5B, ATF3, BCL2A1, C9orf72, CCL3, CD40, CMPK2, CSRNP1, DENND5A, DTX3L, DUSP1, EREG, GASK1B, GBP1, GBP2, GBP5, HMGB2, ICAM1, IER5, IRF2BP2, IRF7, KLF10, LAPTM5, LCP1, LGALS2, LYST, MAP2K3, MAPK6, MARCKS, MXD1, MYOF, NAMPT, NAPA, NBN, NCF1, NFKBIE, NINJ1, NR4A1, OSM, OST4, PARP9, PFKFB3, PLAGL2, PLEK, POU2F2, PPIF, PPP1R15B, PRDM1, PSMA6, RIPK2, RPL3, RPL31, RPL7A, RPS4Y1, SAT1, SERPINA1, SFMBT2, SGK1, SRC, SRGN, TAP1, TAPBP, TCF7L2, TLR7, TMEM123, TNIP1, TOM1, TPP1, UBE2R2, VAMP5, ZBTB10, ZNG1B
Column: DAD2-13-e12154-s004.xlsx-Sheet_1-Gene
Caption: Supporting Information  Click here for additional data file

Genes (407): ACP5, ACSL1, ACTB, ACTG1, ADA2, ADAR, ADGRE1, AHR, AKAP11, ALPK1, ANXA1, APLP2, APOBEC3A, APOL3, ARHGEF2, ARL5B, ASAP1, ATF3, ATG16L2, ATP2B1, ATP5MC3, ATP5MG, ATP6V1C1, AZIN1, B2M, BATF3, BCL2A1, BCL2L13, BCL3, BCL6, BIRC3, BLVRA, BRI3, BTG2, C9orf72, CAPG, CARS2, CAT, CCDC112, CCL3, CCL4, CCL5, CCR1, CD151, CD40, CD44, CD52, CD55, CD74, CD83, CD9, CDKN1A, CDKN2D, CEBPB, CFLAR, CFP, CIMAP1B, CITED4, CLCN7, CLEC7A, CMPK2, COMMD6, COX6C, CSF3R, CSRNP1, CTSS, CUL1, CXCL8, CYB561A3, CYBB, CYTH4, DAD1, DBI, DDT, DDX60, DDX60L, DENND5A, DMXL2, DNAJA1, DTX3L, DUSP1, DUSP2, EEF1B2, EEF1D, EHD1, EIF2AK2, EPSTI1, ERAP2, EREG, EVI2B, FAU, FBXL5, FCER1G, FGL2, FGR, FKBP5, FMNL1, FOLR3, FUT4, FYB1, G0S2, GAA, GADD45B, GAPDH, GAS7, GASK1B, GBP1, GBP2, GBP4, GBP5, GCH1, GIMAP7, GM2A, GOLM1, GPR132, GPR183, GPX4, GRN, H2AC6, H3-3B, H4C3, HCK, HELZ2, HERC5, HINT1, HIVEP1, HLA-A, HLA-B, HLA-DQA2, HLA-DRB1, HLA-DRB5, HLA-E, HLA-F, HMGB2, ICAM1, IER2, IER3, IER5, IFI27L2, IFI35, IFI44, IFI44L, IFI6, IFIT2, IFIT3, IFITM3, IFNGR2, IL10RA, IL1B, IL1RN, IL4R, IRF1, IRF2BP2, IRF7, IRF9, ISG15, IVNS1ABP, JAK2, JUNB, JUP, KCNMB1, KDM6B, KLF10, KLF3, KRT10, LACTB, LAP3, LAPTM5, LCP1, LCP2, LDHA, LGALS2, LILRB1, LILRB2, LITAF, LPP, LST1, LTA4H, LY6E, LY86, LYN, LYST, LYZ, MAN2B2, MAP2K3, MAP3K8, MAPK6, MARCKS, MBD2, MBOAT1, MED29, MICU1, MPEG1, MT-ATP6, MT-CO1, MT-CO2, MT-CO3, MT-ND1, MT-ND2, MT-ND3, MT-ND5, MT-ND6, MTF1, MTMR6, MX1, MX2, MXD1, MYL12A, MYL6, MYOF, NABP1, NACA, NAMPT, NAPA, NBN, NCF1, NECAP1, NFKB2, NFKBIA, NFKBID, NFKBIE, NFKBIZ, NINJ1, NLRP1, NLRP3, NR4A1, NRROS, OAS1, OAS2, OAS3, OAZ2, OSM, OST4, OTUD1, PARP14, PARP9, PCIF1, PDE4B, PFKFB3, PIM3, PLAGL2, PLAUR, PLEK, PLEKHF2, PLEKHO1, PLK3, PMAIP1, PML, PNRC1, POLR2L, POU2F2, PPIF, PPP1R15A, PPP1R15B, PRDM1, PSMA6, PSMB9, PSME2, PTGER4, PTGIR, PTGS2, PTP4A1, PTPRE, RAB12, RAC1, RAP2C, RASGEF1B, RHOG, RIGI, RIPK2, RNASE2, RNF19B, RNF213, RPL10, RPL10A, RPL11, RPL12, RPL13, RPL13A, RPL14, RPL15, RPL18, RPL19, RPL22, RPL24, RPL26, RPL27A, RPL29, RPL3, RPL30, RPL31, RPL32, RPL34, RPL35A, RPL37, RPL38, RPL39, RPL5, RPL6, RPL7, RPL7A, RPL8, RPLP1, RPLP2, RPS12, RPS13, RPS14, RPS15, RPS15A, RPS19, RPS20, RPS23, RPS24, RPS27A, RPS28, RPS3, RPS3A, RPS4X, RPS4Y1, RPS6, RPS7, RPS8, RPS9, RPSA, RRP7A, RSRP1, RUNX3, S100A10, S100A4, SAMD9, SAMD9L, SAMHD1, SAP30, SAT1, SCO2, SELL, SERPINA1, SFMBT2, SGK1, SH3BP5, SIAH2, SIRPA, SLA, SLC2A6, SLC8A1, SMARCA4, SMDT1, SNN, SOCS3, SOD2, SPI1, SRC, SRGN, SRP14, STAT1, STX11, TAGAP, TAOK3, TAP1, TAPBP, TCF7L2, TCN2, TCOF1, TICAM1, TLR2, TLR4, TLR7, TMA7, TMEM123, TMEM154, TMSB4X, TNFAIP2, TNFAIP3, TNFSF10, TNIP1, TOM1, TPP1, TRIM22, TSC22D3, TSPO, TTC39C, TXNIP, TYMP, UBE2J1, UBE2L6, UBE2R2, UCP2, ULK2, UQCRH, USP7, VAMP5, VIM, VNN1, WARS1, XAF1, XBP1, YRDC, ZBTB10, ZEB2, ZFP36, ZFP36L1, ZNF106, ZNF267, ZNF385A, ZNFX1, ZNG1B, ZNRF3
Column: DAD2-13-e12154-s003.xlsx-Monocytes-Gene
Caption: Supporting Information  Click here for additional data file

Genes (25): CD74, CXCR4, DSP, FCRL5, HLA-B, HLA-DQB1, HLA-DRB1, HLA-DRB5, HSPA8, MT-ATP6, MT-ND4L, MT-ND5, PTMA, RBBP4, RNASE6, RPL13A, RPL23A, RPL27A, RPS11, RPS20, RPS27, RPS29, STAT1, TMSB4X, ZNF92
Column: DAD2-13-e12154-s003.xlsx-Bcell-Gene
Caption: Supporting Information  Click here for additional data file

Genes (198): ABRACL, ACTB, ACTG1, ACTR2, AHNAK, AIF1, ALOX5AP, ANK3, ANKRD12, ANXA2, ARL4C, ARPC1B, ATP6V0E1, BEX2, BTG2, BTN3A2, C12orf75, C14orf119, CAMK4, CAPG, CCNH, CCR6, CD47, CD53, CDC42EP3, CENPK, CFD, CHORDC1, CIRBP, CLIC1, CMTM6, COTL1, CSGALNACT1, CTSH, CTSW, CXCR4, DAD1, DBI, DDT, DDX5, DENND10, DNAJA1, DYNLL1, EEF1B2, EEF2, EMD, EMP3, ERAP2, FAM107B, FKBP5, FOXP1, GABARAPL2, GAPDH, GCC2, GIMAP1, GIMAP4, GIMAP7, GNLY, GPR171, GYPC, H2AC6, H4C3, HLA-B, HLA-DRB5, HNRNPA2B1, HOXB2, HSP90AA1, HSPA1A, HSPA8, IL10RA, IL32, IL7R, IRF1, IRF9, ISG20, ITGB1, ITGB1BP1, ITM2B, JUN, KLF3, KLF6, KLF9, LGALS1, LGALS3, LYZ, MPHOSPH6, MT-ATP6, MT-CO2, MT-CYB, MT-ND1, MT-ND2, MT-ND3, MT-ND4L, MT-ND5, MX2, MYL12A, NAP1L1, NFKBIA, NOP10, NOP53, NRBF2, NUCLEOLIN, OAZ1, OSTC, PABPC1, PAPOLG, PARK7, PLP2, PPIB, PPP1R10, PPP1R3E, PRDM1, PRDX1, PRMT2, PRP4K, PRRC2C, PSMA7, PSMB3, RACK1, RBM6, RPL10A, RPL13, RPL13A, RPL14, RPL15, RPL21, RPL23, RPL23A, RPL24, RPL27, RPL27A, RPL28, RPL3, RPL31, RPL35, RPL36A, RPL37, RPL37A, RPL38, RPL39, RPL4, RPL41, RPL9, RPLP0, RPLP1, RPLP2, RPS11, RPS12, RPS14, RPS16, RPS2, RPS20, RPS21, RPS25, RPS26, RPS27, RPS28, RPS29, RPS3, RPS3A, RPS5, RPS6, RPS8, RPS9, S100A10, S100A11, S100A4, S100A8, S100A9, SEC61B, SLA, SLIRP, SMDT1, SRGN, SSBP3, STAT1, SVIP, TCF7, TMBIM6, TMSB4X, TNFRSF4, TOMM7, TPM4, TPT1, TRIP11, TUBA1A, TUBA4A, TXNDC15, UBA52, UBL5, UQCRH, USP10, USP53, USP7, VSIR, YBEY, YIPF4, YTHDC1
Column: DAD2-13-e12154-s003.xlsx-CD4T-Gene
Caption: Supporting Information  Click here for additional data file

Genes (99): ACTN1, AIF1, AOAH, ARF1, ARL4C, BEX2, BEX3, C1orf56, CAMK4, CCNH, CCR7, CD48, CD8B, CLIC1, CNTRL, DDT, EIF5A, FCRL3, FOXP1, FYB1, GBP5, GZMA, H4C3, HECA, HLA-B, HOPX, HSP90AA1, HSPA8, IKZF2, IRF9, ITGB1, JUN, KLRD1, KLRF1, KLRG1, LAIR2, LEPROTL1, LRIF1, LY6E, LYZ, MT-ATP6, MT-ND1, MT-ND5, MYL12A, NAP1L1, NCR3, NDUFB2, NFKBIZ, NKG7, NOP53, PASK, PCED1A, PCED1B, PHACTR2, PIK3IP1, PPIB, PRMT2, PTGER2, RACK1, RPL10A, RPL12, RPL13A, RPL23, RPL23A, RPL27A, RPL28, RPL31, RPL37, RPL37A, RPL38, RPL9, RPS11, RPS16, RPS18, RPS2, RPS20, RPS25, RPS26, RPS27, RPS29, RPS5, RPS6, RPS9, S100A4, S100A8, S100A9, SAMD3, SEC61B, SMDT1, SPTBN1, SRGN, STAT1, TCF7, THEMIS, TRABD2A, TTN, TXNDC15, USP7, ZYX
Column: DAD2-13-e12154-s003.xlsx-CD8T-Gene
Caption: Supporting Information  Click here for additional data file

Genes (72): ARL4C, CARD16, CD52, CD81, CX3CR1, DIAPH1, EFHD2, EIF1, EIF2AK2, EPSTI1, ERAP2, EVL, FKBP5, FLNA, FOS, GNLY, GNPTAB, GOLM1, HERC5, HLA-A, HLA-B, HLA-DQB1, HLA-DRB5, IFI35, IFI6, IFIT3, IFITM2, IL2RB, IRF1, ITGB7, JUN, LY6E, MATK, MSN, MT-ATP6, MT-CO1, MT-ND2, MT-ND6, MX1, MYOM2, NCAM1, NKG7, OAS2, PARP9, PREX1, PRF1, PSMB9, RNF213, RPL10A, RPL11, RPL13, RPL18A, RPL26, RPL30, RPL32, RPL5, RPL6, RPS13, RPS15A, RPS23, RPS26, RPS28, RPS29, RPS8, S1PR1, SLC25A5, SLFN5, SYNGR1, TXK, TXNDC15, UTRN, XAF1
Column: DAD2-13-e12154-s003.xlsx-NK-Gene
Caption: Supporting Information  Click here for additional data file

Genes (10): DDX60, EPSTI1, HLA-DQA2, IFI44L, IFI6, LY6E, MT-ATP6, MX1, UPK3A, XAF1
Column: DAD2-13-e12154-s003.xlsx-DC-Gene
Caption: Supporting Information  Click here for additional data file

Genes (22): BCL2A1, BTG2, CCL3, CD83, FGFBP2, G0S2, HIVEP1, HLA-DQA2, KLRD1, MT-ND1, MT-ND5, NFKBIA, NFKBID, NFKBIZ, PPIB, RPL13A, RPL27A, RPS20, RPS9, SLC35A4, TNFAIP3, ZFP36
Column: DAD2-13-e12154-s003.xlsx-DNT-Gene
Caption: Supporting Information  Click here for additional data file

Genes (380): ACP5, ACSL1, ACTB, ACTG1, ADA2, ADAR, ADGRE1, AHR, ALOX5AP, ALPK1, ANXA1, APLP2, APOL3, ARHGAP24, ARL5B, ASAP1, ATF3, ATG16L2, ATP2B1, ATP5MG, ATP6V1C1, AZIN1, B2M, BATF3, BCL2A1, BCL3, BCL6, BIRC3, BLVRA, BRI3, BTG2, C9orf72, CAPG, CARS2, CAT, CCL3, CCL4, CD151, CD37, CD40, CD52, CD74, CD83, CD9, CDKN1A, CDKN2D, CEBPB, CFD, CFLAR, CFP, CHD2, CIMAP1B, CITED4, CLEC7A, CMPK2, COMMD6, COX6C, CSF3R, CSRNP1, CTSD, CTSS, CUL1, CX3CR1, CXCL8, CYB561A3, CYBB, CYTH4, DAD1, DBI, DDT, DDX60, DDX60L, DENND5A, DNAJA1, DTX3L, DUSP1, DUSP2, EEF1B2, EEF1D, EHD1, EIF2AK2, EPSTI1, ERAP2, EREG, EVL, FAM107B, FAU, FCER1G, FGL2, FGR, FKBP5, FOLR3, FOS, FTH1, G0S2, GADD45B, GAPDH, GASK1B, GBP1, GBP2, GBP4, GBP5, GCH1, GIMAP7, GNG2, GNLY, GPX4, H3-3B, HCK, HELZ2, HERC5, HIVEP1, HLA-A, HLA-B, HLA-DQA2, HLA-E, HLA-F, HMGB1, HMGB2, HSH2D, ICAM1, IER2, IER3, IER5, IFI27L2, IFI44, IFI44L, IFI6, IFIT2, IFIT3, IFITM2, IFITM3, IFNGR2, IL10RA, IL1B, IL1RN, IRF1, IRF7, IRF9, ISG15, ITGA4, IVNS1ABP, JAK2, JDP2, JUNB, JUP, KCNMB1, KDM6B, KLF10, KLF2, KLF3, LACTB, LAP3, LAPTM5, LCP1, LCP2, LDHA, LGALS2, LILRB1, LILRB2, LITAF, LPP, LST1, LTA4H, LY6E, LYN, LYZ, MAP2K3, MAP3K8, MARCKS, MBD2, MGST1, MSN, MT-ATP6, MT-CO1, MT-CO3, MT-ND1, MT-ND2, MT-ND3, MT-ND5, MT-ND6, MTF1, MX1, MX2, MXD1, MYL12A, MYL6, MYOF, NABP1, NACA, NAMPT, NAP1L1, NAPA, NBN, NCF1, NECAP1, NFKB2, NFKBIA, NFKBID, NFKBIE, NFKBIZ, NINJ1, NLRP3, NR4A1, NRROS, OAS1, OAS2, OAS3, OAZ2, OSM, OST4, PARP14, PARP9, PCIF1, PDE4B, PDE4DIP, PFKFB3, PIM3, PLAC8, PLAGL2, PLAUR, PLEK, PLEKHF2, PLEKHO1, PLK3, PLP2, PMAIP1, PNRC1, POLR2L, POU2F2, PPIF, PPP1R15A, PPP1R15B, PRDM1, PSMA6, PSMB9, PSME2, PTGER4, PTGIR, PTGS2, PTP4A1, PTPRC, PTPRE, RAB12, RAP2C, RASGEF1B, RBP7, RIGI, RIPK2, RNASE2, RNF19B, RNF213, RPL10, RPL10A, RPL11, RPL12, RPL13, RPL13A, RPL14, RPL15, RPL18, RPL19, RPL22, RPL24, RPL26, RPL29, RPL3, RPL30, RPL31, RPL32, RPL34, RPL35A, RPL37, RPL39, RPL5, RPL6, RPL7, RPL7A, RPL8, RPLP1, RPLP2, RPS12, RPS13, RPS14, RPS15, RPS15A, RPS19, RPS20, RPS23, RPS24, RPS27A, RPS28, RPS3, RPS3A, RPS4X, RPS4Y1, RPS6, RPS7, RPS8, RPS9, RPSA, RRP7A, RSRP1, RUNX3, S100A10, S100A4, SAMD9, SAMD9L, SAMHD1, SAP30, SAT1, SCO2, SELL, SERPINA1, SGK1, SH3BP5, SHISA5, SIAH2, SLA, SLC2A6, SNN, SOCS3, SOD2, SP110, SPI1, SRC, SRGN, SRP14, STAT1, STX11, SYT11, TAGAP, TAOK3, TAP1, TAPBP, TCF7L2, TCOF1, TICAM1, TLR2, TLR4, TLR7, TM9SF4, TMA7, TMEM123, TMSB4X, TNFAIP2, TNFAIP3, TNFSF10, TNIP1, TOM1, TPT1, TRIM14, TRIM22, TSC22D3, TSPO, TXNIP, TYMP, UBE2J1, UBE2L6, UBE2R2, UCP2, UQCRH, USP15, UTRN, VAMP5, VNN1, WARS1, XAF1, XBP1, YBX3, ZBTB10, ZEB2, ZFP36, ZFP36L1, ZFP36L2, ZNF106, ZNF267, ZNFX1, ZNG1B, ZNRF3
Column: DAD2-13-e12154-s003.xlsx-ClassicalMonocytes-Gene
Caption: Supporting Information  Click here for additional data file

Genes (48): APOBEC3A, CCL3, CD52, EPSTI1, FCER1G, FCGR3A, HES4, HLA-B, HLA-DQA2, HLA-E, IFI44L, IFI6, IFIT3, IFITM2, IFITM3, IL1B, JUP, LCP2, LILRB2, LY6E, MBD2, MT-ATP6, MX1, NFKBIA, NFKBIZ, NR4A1, PSMB9, RHOC, RNF213, RPL22, RPL32, RPL34, RPL35A, RPL37, RPL5, RPL6, RPS15A, RPS24, RPS26, RPS28, RPS3A, RPS8, SAMD9L, TNF, TPT1, TRIB1, UQCRH, XAF1
Column: DAD2-13-e12154-s003.xlsx-NonClassicalMonocytes-Gene
Caption: Supporting Information  Click here for additional data file

Paper: PMC7896635
